Paper: PMC10938456
Source: Rummagene, which extracts columns of genes from supplementary tables. Genes are given as human symbols even where the study used another organism, and not in the table's order.

Column: ao3c09171.nxml-Table_2-gene
Genes (10): ATP6V0A4 CACNB4 GCK KIF11 POLA1 POLR1A RPA1 SLC2A2 XRCC5 XRCC6
